Paper: PMC7969622
Gene lists read by software from the paper's tables and supplementary files (Rummagene). Names were converted to human gene symbols, whatever the organism studied; row order is not kept.

Column: 41598_2021_85345_MOESM3_ESM.xlsx-Sup_Table_S7_KE1_top60_cosines-Unnamed_0
Caption: S6 and the cosine similarity for each gene pair is given in Supplementary Tables **S7**  Supplementary Information 3
Genes (60): SOD2, CYLD, ANG, MPO, EML4, ADAM17, PINK1, WNT10A, STAT3, CYBA, MUC1, TRAP1, MET, AREG, UCP2, HBEGF, LPO, PI3, ARF6, ERBB2, MC1R, PTEN, BRAF, TNF, NOX4, DUOX1, KRAS, AQP3, PAK6, ZBTB10, EGFR, CALM3, STAT1, EGF, MPI, XIAP, HDC, CD4, BAX, MMP9, TLR4, TP53, CYP1A1, CYP2A13, ALK, CD44, KEAP1, DCN, MUC5B, PIK3CA, RPE, TUSC2, DUOX2, JAK2, NOX1, SOD1, PRDX6, HGF, MUC5AC, MMP14

Column: 41598_2021_85345_MOESM3_ESM.xlsx-Sup_Table_S8_KE2_top60_cosines-Unnamed_0
Caption: S6 and the cosine similarity for each gene pair is given in Supplementary Tables **S7**  Supplementary Information 3
Genes (60): ATM, TH, PCNA, PGC, STS, BCL2, KY, MB, HP, STAT3, SOD1, EGFR, CFTR, EGF, PTEN, TRPV1, TP53, LPO, XIAP, MPO, NQO1, TNF, RPE, TF, ANG, AKT1, CAT, CYP2E1, HGF, NOX4, EPO, G6PD, TLR4, ACR, GPX1, JAK2, TRPM2, SOD2, INS, C6, FADD, MSC, NOX1, LOX, NLRP3, TG, SFN, NGF, CD4, PI3, PINK1, SIRT1, HMGB1, CRP, C2, SI, BDNF, UCP2, PDK1, BAX

Column: 41598_2021_85345_MOESM3_ESM.xlsx-Sup_Table_S9_KE3_top60_cosines-Unnamed_0
Caption: S6 and the cosine similarity for each gene pair is given in Supplementary Tables **S7**  Supplementary Information 3
Genes (60): EGF, MPO, C6, KRAS, CD4, PI3, CAT, RPE, MB, SOD1, PCNA, LOX, TH, ATM, TF, TRPA1, HGF, PAH, PON1, SI, CFTR, CBS, BMP4, VIP, PGC, LPO, TP53, KL, NOX4, NLRP3, NGF, CYP2E1, HP, TLR2, SDS, PTEN, GSTM1, GCLC, STAT3, SOD2, CAD, NQO1, CYP1A1, TNF, CRP, SIRT1, GSTP1, UCP2, BDNF, FHIT, HMGB1, CD40, ANG, NOX1, ALDH2, C2, TG, EGFR, TLR4, KY

Column: 41598_2021_85345_MOESM3_ESM.xlsx-Sup_Table_S10_KE4_top60_cosines-Unnamed_0
Caption: S6 and the cosine similarity for each gene pair is given in Supplementary Tables **S7**  Supplementary Information 3
Genes (60): HGF, LPO, CYP2E1, NRK, SP1, TIMP1, STAT3, SOD1, SMAD2, ATM, NOX4, IL13, MAPK14, CCN2, MMP2, ANG, RPE, MMP9, EGF, EGFR, TLR4, CRP, CAT, GCLC, DUOX1, BLM, MARCKS, HMGB1, PGP, SUMO2, TNF, NGF, LOX, TG, HSPB1, HSF1, CDK4, MUC5B, BRCA1, TAT, CD36, MUC5AC, ASL, SIRT3, SMAD3, PML, PLTP, MMP12, NOX1, ZBTB10, TP53, SOD2, KY, CFTR, UCP2, MPO, MCC, SENP3, SIRT1, CD44

Column: 41598_2021_85345_MOESM3_ESM.xlsx-Sup_Table_S11_KE5_top60_cosines-Unnamed_0
Caption: S6 and the cosine similarity for each gene pair is given in Supplementary Tables **S7**  Supplementary Information 3
Genes (60): FAP, IL10, WIF1, CLDN2, MYC, PRSS1, CD14, GATA4, IL6, TP73, DUOXA1, MUC5AC, CYP1A1, AHR, ADSS2, ALDH3A1, FOXO1, PTGES, CD44, WNT3A, BMP2, MB, SIRT1, HDC, CA1, IREB2, CXCR2, FPR1, CCND1, CEL, DUOX2, CD4, MPO, CXCL8, IL13, STAT3, AGER, GSTP1, IL5, MARCO, SPINK1, ACR, DNAI2, CLCA1, FAM13A, S100A8, PVR, TG, DUOXA2, CTRC, TNF, CXCR1, FOXJ1, GATA5, CFTR, NOX1, STAT6, TP53, DUOX1, LRP6

Column: 41598_2021_85345_MOESM1_ESM.xlsx-KE3_seed_genes-Genes
Caption: gene (S-genes) list for each of these key events is shown in Supplementary Table **S1**  Supplementary Information 1
Genes (19): CEACAM6, KLKB1, HGF, CAMP, IL19, CBS, FGF7, CDKN1A, VEGFA, MAPK1, FGFR2, LEP, CCND1, GCLC, AKT1, FPR2, CASR, BRS3, FOS

Column: 41598_2021_85345_MOESM1_ESM.xlsx-KE5_seed_genes-Genes
Caption: gene (S-genes) list for each of these key events is shown in Supplementary Table **S1**  Supplementary Information 1
Genes (15): CPLANE2, CSPP1, RFX3, WDPCP, CBY1, DRC2, CLDN2, TP73, DNAAF19, NHERF1, WNT3A, RPGRIP1L, FOXJ1, ULK4, CCP110

Column: 41598_2021_85345_MOESM4_ESM.xlsx-Sup_Table_S12_KE1-Gene_Name_A
Caption: See Table **S12**  Supplementary Information 4
Genes (23): DUOX1, EGF, MUC5B, PI3, CD44, ALK, MPI, TNF, JAK2, MMP9, KRAS, NOX1, EML4, MET, BRAF, ADAM17, AREG, SOD2, MUC5AC, KEAP1, DUOX2, PIK3CA, CYBA

Column: 41598_2021_85345_MOESM4_ESM.xlsx-Sup_Table_S12_KE1-Gene_Name_B
Caption: See Table **S12**  Supplementary Information 4
Genes (19): AREG, ADAM17, MUC5AC, TLR4, ALK, MMP14, PIK3CA, MPO, EGF, STAT3, EGFR, DUOX1, HGF, STAT1, MPI, ZBTB10, KRAS, CD44, BRAF

Column: 41598_2021_85345_MOESM4_ESM.xlsx-Supp_Table_S13_KE2-Gene_Name_A
Caption: See Table **S12**  Supplementary Information 4
Genes (18): PINK1, NLRP3, GPX1, NOX1, SOD2, NQO1, NGF, SOD1, BAX, BDNF, FADD, EGF, MPO, OLR1, TH, BCL2, JAK2, TRPM2

Column: 41598_2021_85345_MOESM4_ESM.xlsx-Supp_Table_S13_KE2-Gene_Name_B
Caption: See Table **S12**  Supplementary Information 4
Genes (14): TNF, NOX4, TLR4, CAT, NGF, PINK1, EGFR, SOD2, PTEN, TRPV1, PDK1, STAT3, BAX, SOD1

Column: 41598_2021_85345_MOESM4_ESM.xlsx-Supp_Table_S14_KE3-Gene_Name_A
Caption: See Table **S12**  Supplementary Information 4
Genes (18): HMGB1, KRAS, GSTP1, PTEN, CYP1A1, TLR2, NOX1, CD40, STAT3, SOD2, BDNF, NQO1, EGF, SOD1, BMP4, CAD, NOX4, GSTM1

Column: 41598_2021_85345_MOESM4_ESM.xlsx-Supp_Table_S14_KE3-Gene_Name_B
Caption: See Table **S12**  Supplementary Information 4
Genes (14): EGFR, CYP1A1, SOD1, NQO1, ANG, ATM, NOX4, NGF, SIRT1, GCLC, CYP2E1, GSTM1, TLR4, CAT

Column: 41598_2021_85345_MOESM4_ESM.xlsx-Supp_Table_S15_KE4-Gene_Name_A
Caption: See Table **S12**  Supplementary Information 4
Genes (20): MAPK14, SIRT1, MMP2, NOX1, EGFR, CYP2E1, SMAD2, MUC5B, CD44, SENP3, MMP12, NRK, PML, EGF, SUMO2, HSF1, SOD1, TNF, SIRT3, TIMP1

Column: 41598_2021_85345_MOESM4_ESM.xlsx-Supp_Table_S15_KE4-Gene_Name_B
Caption: See Table **S12**  Supplementary Information 4
Genes (16): TNF, EGFR, HSPB1, TP53, CCN2, PML, TLR4, SP1, SMAD3, STAT3, MUC5B, MMP9, SENP3, SIRT1, MUC5AC, MMP2

Column: 41598_2021_85345_MOESM4_ESM.xlsx-Supp_Table_S16_KE5-Gene_Name_A
Caption: See Table **S12**  Supplementary Information 4
Genes (12): MYC, GATA4, DUOXA1, CCND1, GATA5, WNT3A, FOXO1, CXCR2, DUOXA2, IL10, PVR, FAP

Column: 41598_2021_85345_MOESM4_ESM.xlsx-Supp_Table_S16_KE5-Gene_Name_B
Caption: See Table **S12**  Supplementary Information 4
Genes (12): WNT3A, CD44, IL6, CCND1, DUOX2, FAP, GATA4, AGER, CXCR1, FOXO1, BMP2, DUOXA2

Column: 41598_2021_85345_MOESM4_ESM.xlsx-Supp_Table_S17_A-genes-KE1
Caption: See Table **S12**  Supplementary Information 4
Genes (6): TIMP3, SRC, CAV1, TGFA, CBL, PRKCA

Column: 41598_2021_85345_MOESM4_ESM.xlsx-Supp_Table_S17_A-genes-KE2
Caption: See Table **S12**  Supplementary Information 4
Genes (7): IL13, MAPK13, STAT6, CLCA1, IL4R, IL13RA1, MUC5AC

Column: 41598_2021_85345_MOESM4_ESM.xlsx-Supp_Table_S17_A-genes-KE3
Caption: See Table **S12**  Supplementary Information 4
Genes (6): MUC5AC, CLCA1, MAPK13, IL13RA1, STAT6, IL4R

Column: 41598_2021_85345_MOESM4_ESM.xlsx-Supp_Table_S17_A-genes-KE5
Caption: See Table **S12**  Supplementary Information 4
Genes (9): FAS, BECN1, EGR1, CAV1, PINK1, GSK3B, HDAC6, AURKA, MAP1LC3B

Column: 41598_2021_85345_MOESM5_ESM.xlsx-Sup_Table_S18_KE1_genes_final-Unnamed_0
Caption: two key events. The full list of KE genes is given in Supplementary Tables **S18**  Supplementary Information 5
Genes (25): KEAP1, TNF, SOD2, AREG, KRAS, MMP14, MUC5B, DUOX1, SRC, CBL, BRAF, HGF, TGFA, EGF, CD44, EGFR, ADAM17, PIK3CA, TIMP3, EML4, PRKCA, MMP9, ALK, MUC5AC, CAV1

Column: 41598_2021_85345_MOESM5_ESM.xlsx-Sup_Table_S19_KE2_KE3_genes-Unnamed_0
Caption: two key events. The full list of KE genes is given in Supplementary Tables **S18**  Supplementary Information 5
Genes (119): TNF, CASR, CCNE1, IGF1, GSTM1, EGFR, CYP2E1, BMP4, AKT1, STAT6, PINK1, NR3C1, MAPK13, CASP8, UBR5, CDK2, FOS, MPO, FGF7, MUC5AC, MLLT10, CAMP, TSPYL4, PRKACA, TNFRSF6B, TTK, CTBP2, CASP6, CDC34, CAT, BRS3, RASSF1, BCL2L11, CDKN1A, TPD52L2, NFKB1, IL13RA1, XIAP, H1-2, NDC80, PDK2, BIRC2, KLKB1, POLD4, PMS2, CEP43, STMN1, FHIT, SOD1, CDKN2C, IL4R, SMARCD1, BCL2, AREG, CLCA1, WEE1, NQO1, BIRC3, APRT, KATNA1, TNFRSF10D, TLR4, EGF, GCLC, TLR2, FOXM1, CYP1A1, BCL2L1, DUT, FPR2, MAPK1, JUN, KRAS, VEGFB, SOD2, IL19, IL13, OSMR, PURA, FGFR2, MDK, LAMP3, CCND1, CCND2, TGFA, ITPA, IL4, CHD1, GSTP1, NOX4, CASP3, MTM1, TNFRSF10C, PRKCD, GPX1, CASP7, STAT3, AKR1C3, IMPDH1, CDK8, HGF, MAPK8, YES1, CEACAM6, LEP, PTEN, FST, BMP2, UPP1, HMGB1, VIP, NOX1, CAP2, CREBBP, CBS, CENPB, HMGA1, VEGFA, IGF2

Column: 41598_2021_85345_MOESM5_ESM.xlsx-Sup_Table_S20_KE4_genes_final-Unnamed_0
Caption: two key events. The full list of KE genes is given in Supplementary Tables **S18**  Supplementary Information 5
Genes (50): CAPN15, MUC5AC, MUC5B, MMP2, HSPA4, STX16, ASAH1, PRKCE, PRKAA1, CFTR, HSPB1, PDZK1, EGFR, SMPD2, MAPK14, SENP3, GOPC, G3BP1, DNAJC5, RNF4, SMPD1, DNAJB1, YWHAQ, TNF, MARCKS, NHERF1, NOX1, FLNA, SNAP23, CAPN1, TIMP1, PML, SUMO2, MMP12, TLR4, EGF, PRKCD, STX1A, UBE2I, PRKCQ, SLC4A8, SIRT1, TGFB1, CD44, IL13, RACK1, MMP9, USP10, SP1, CAPN10

Column: 41598_2021_85345_MOESM5_ESM.xlsx-Sup_Table_S21_KE5_genes_final-Unnamed_0
Caption: two key events. The full list of KE genes is given in Supplementary Tables **S18**  Supplementary Information 5
Genes (48): DYNC2LI1, IL13, ULK4, DNAAF2, DNAH11, CPLANE2, ATP4A, FOXJ1, FAS, IFT172, CCP110, RFX2, CELSR3, ODAD4, GSK3B, DNAH9, DNAAF19, RPGRIP1L, EGR1, HDAC6, WDPCP, WNT3A, CLDN2, CBY1, CCDC40, TP73, DNAI1, DNAI2, MAP1LC3B, DRC2, CELSR2, IFT122, DNAAF3, RSPH9, CAV1, NPHP1, CCDC39, NHERF1, PINK1, AURKA, BECN1, DNAAF1, CSPP1, RFX3, DNAH5, DNAL1, SCGB1A1, DYNLT2B
